Source: Rummagene, which extracts columns of genes from supplementary tables. Genes are given as human symbols even where the study used another organism, and not in the table's order.

Genes (24): BPTF, CFAP58, CHRNA5, CHRNB4, DBH, EGLN2, FBXO38, IDE, IREB2, KARS1, LAMA1, LRMDA, LRP1, MIPEP, MYOZ3, NAV3, NID2, PANK1, PNPLA8, SLC8A3, SPMIP3, TGM5, TNS1, WWOX
Column: v1.xml-Table_2-Gene

Paper: PMC4714038
